Source: Rummagene, which extracts columns of genes from supplementary tables. Genes are given as human symbols even where the study used another organism, and not in the table's order.

Genes (23): SLC4A1 SLC39A14 ATG7 NCOA4 SLC7A11 TP53 GSS GPX4 SAT1 STAT3 CTSB SAT2 VDAC3 SLC11A2 FTL FTH1 LPCAT3 SLC3A2 GCLM ATG5 TFRC GCLC VDAC2
Column: 41598_2025_91519_MOESM1_ESM.docx-1-Unnamed_0; 41598_2025_91519_MOESM1_ESM.docx-2-Unnamed_0; 41598_2025_91519_MOESM1_ESM.docx-3-Unnamed_0

Paper: PMC11891320
